Paper: PMC11965128
Source: Rummagene, which extracts columns of genes from supplementary tables. Genes are given as human symbols even where the study used another organism, and not in the table's order.

Column: fonc-15-1512886.nxml-Table_1-Gene
Genes (12): ALK, BRCA2, CCND2, EGFR, FANCC, H1-2, HDAC4, IGF1R, MYC, RBM10, RECQL4, TSC2

Column: fonc-15-1512886.nxml-Table_2-Unnamed_6
Genes (7): BRCA2, CCND2, CDKN2A, EGFR, FGFR1, RBM10, TSC2
